Gene lists read by software from the paper's tables and supplementary files (Rummagene). Names were converted to human gene symbols, whatever the organism studied; row order is not kept.

Genes (9): ALYREF, COL1A1, COL3A1, GAPDH, NLRP3, NPPA, NPPB, SFPQ, TXNIP
Column: 43556_2026_563_MOESM1_ESM.docx-0-Target

Genes (41): ACTA2, ALYREF, AP2A1, ARL8B, ARPC5, CDC5L, CSNK1D, CXCL12, CYC1, DAXX, EPB41L3, EWSR1, EZR, FARP1, FUS, GOT1, GTPBP4, H1-2, JUP, KRT16, KRT75, LLPH, LSM12, MYBBP1A, MYO18A, NAT10, NHERF2, NOB1, PES1, POLDIP3, PPIB, PPP1CA, PURA, RBM26, RDX, SFPQ, SRP9, TCOF1, TMEM33, TSLIG3A, YBX1
Column: 43556_2026_563_MOESM1_ESM.docx-3-Proteins

Genes (38): ALYREF, CDIPT, COPA, DDX1, DDX47, DHX9, DIMT1, EIF2S1, EPHB4, FTSJ3, FUS, GOT1, GTPBP4, H1-4, HNRNPC, KRT75, LRRC59, LTV1, MYL4, MYL9, MYO18A, NAT10, NF2, PABPC4, PES1, PLEKHF1, POLDIP3, RBM14, RBM26, RTRAF, SFPQ, SRP9, SSB, TCOF1, TMEM33, TMPRSS13, UPF1, YBX3
Column: 43556_2026_563_MOESM1_ESM.docx-3-Proteins_1

Genes (18): ALYREF, DAXX, FUS, GOT1, GTPBP4, KRT75, MYBBP1A, MYO18A, NAT10, PES1, POLDIP3, RBM26, RTRAF, SFPQ, SRP9, TCOF1, TMEM33, YBX3
Column: 43556_2026_563_MOESM1_ESM.docx-3-Intersection

Paper: PMC13586137
